Source: Rummagene, which extracts columns of genes from supplementary tables. Genes are given as human symbols even where the study used another organism, and not in the table's order.

Genes (5): GPANK1 BAG6 CLIC1 C6orf47 PRB3
Column: 10534_2023_Article_525.nxml--Groups
Caption: intervals (B). A significant value of A (F = 353.86) and B (F = 529.**1**)  Effects of ZnO-NPs on escape latency during 5 days intervals in AlCl3-stimulated behavioral changes in AD miceDay 1G1G2G3G4G5G6

Paper: PMC10684416
